Paper: PMC12378236 (part 7 of 16)
Source: Rummagene, which extracts columns of genes from supplementary tables. Genes are given as human symbols even where the study used another organism, and not in the table's order.

Column: 41467_2025_62523_MOESM11_ESM.xlsx-Fig_6a-c-Cluster_markers_of_primary_thymic_stroma
Genes (1346): AAK1, ABCA3, ABCA5, ABCD3, ABCD4, ABHD18, ABRACL, ABTB3, ACADL, ACADVL, ACBD6, ACHE, ACO1, ACO2, ACOT13, ACOT7, ACSL5, ACSS1, ACYP1, ACYP2, ADARB2, ADGRG2, ADGRG6, ADHFE1, ADNP, ADRB2, ADRM1, AFAP1, AFDN, AFG3L2, AGPAT3, AIFM1, AKAP9, AKIP1, AKIRIN2, AKR1B10, ALCAM, ALDH2, ALDH4A1, ALDH5A1, ALDOA, ALPK1, AMBRA1, AMOTL1, ANAPC15, ANK3, ANKFY1, ANKRD12, ANKRD18A, ANKRD22, ANKRD33B, ANKRD65, ANO9, ANXA7, AP1M2, AP2B1, APBA2, APBB3, APC, APOBEC2, APOBEC3G, APOL1, APOL2, APRT, APTX, ARHGAP24, ARHGAP26, ARHGAP28, ARHGAP42, ARHGAP5, ARHGEF28, ARHGEF3, ARHGEF40, ARID1B, ARK2C, ARL6IP1, ARL6IP4, ARL6IP5, ARLN, ARPC3, ASAP1, ASB9, ASTN2, ATG3, ATIC, ATL2, ATOX1, ATP10B, ATP10D, ATP11A, ATP11B, ATP2A2, ATP2C1, ATP5F1B, ATP5F1C, ATP5F1D, ATP5F1E, ATP5IF1, ATP5MC1, ATP5MC3, ATP5ME, ATP5MF, ATP5MG, ATP5MJ, ATP5MK, ATP5PB, ATP5PD, ATP5PF, ATP6V0B, ATP6V0C, ATP6V0D1, ATP6V0E1, ATP6V0E2, ATP6V1A, ATP6V1B2, ATP6V1C1, ATP6V1E1, ATP6V1G1, ATP6V1H, ATP9A, ATR, B3GALNT2, B3GALT5, BAHD1, BAIAP2, BASP1, BCAP29, BCAP31, BCAS4, BCL2L13, BCOR, BEX3, BHLHE41, BLVRA, BLVRB, BMP2K, BMP7, BMP8A, BNC1, BNC2, BNIP3, BRD1, BRI3, BTD, BTNL9, BZW1, C11orf16, C11orf58, C11orf71, C12orf56, C14orf132, C14orf93, C19orf53, C1orf122, C20orf204, C2CD5, C4orf50, C4orf54, C7orf25, C8orf76, C9orf78, CA8, CALML3, CALR, CAMKK1, CAMSAP1, CAND1, CAPN7, CAPNS1, CAPZB, CARF, CAST, CBFA2T2, CBR1, CBX4, CCDC106, CCDC122, CCDC144A, CCDC150, CCDC171, CCDC74A, CCDC74B, CCDC8, CCDC88C, CCDC90B, CCDC92, CCL25, CCL5, CCR10, CD164, CD1D, CD274, CD46, CD74, CD83, CDC14B, CDC42EP5, CDH1, CDH23, CDH3, CDIP1, CDKL5, CDKN1B, CDON, CDS1, CELF2, CEMIP2, CEP63, CEP68, CFC1, CFLAR, CHD4, CHD6, CHMP1B, CHMP2A, CHMP5, CHP1, CHST3, CIITA, CIMAP1B, CISD1, CLCN3, CLDND2, CLEC1A, CLEC2L, CLIC3, CLIC4, CLIC6, CLN5, CLN8, CLTA, CLTB, CLTC, CLTCL1, CMC2, CMYA5, CNKSR3, CNN3, CNPPD1, CNTNAP2, CNTNAP3, CNTNAP3B, COA5, COG5, COL11A2, COL17A1, COL27A1, COMMD3, COMMD8, COQ9, COX14, COX17, COX20, COX4I1, COX5A, COX5B, COX6A1, COX6B1, COX6C, COX7A1, COX7A2, COX7A2L, COX7B, COX7C, COX8A, COXFA4, CPEB2, CPLANE1, CPXM2, CREBZF, CROT, CRYAB, CSAD, CSMD3, CSNK1A1, CSNK1G1, CST3, CSTB, CTIF, CTSA, CTSV, CTTN, CUL4A, CUL5, CUX1, CXCL12, CXXC5, CYB5D2, CYB5R1, CYC1, CYP1B1, CYP26B1, CYP27A1, CYP4V2, D2HGDH, DAP3, DBP, DCAF8, DDR1, DDT, DDX17, DECR1, DEGS1, DENND2B, DGCR6L, DGKZ, DGLUCY, DHRS1, DHRS7, DHX32, DIAPH2, DIP2B, DIPK1A, DLD, DLG2, DLG5, DLL4, DMRT2, DNAJA4, DNAJB6, DNAJC1, DNAJC13, DNAJC5, DNASE2, DOCK10, DOP1B, DPH6, DPP6, DPP9, DRAM1, DRAP1, DRC11, DSC2, DSE, DSG2, DSG3, DSP, DUSP11, DUSP14, DYNC1H1, DYNC1I1, DYNC1I2, DYNLL2, DYNLT2B, DYSF, EARS2, ECHDC1, ECHDC2, ECHS1, ECI1, ECPAS, EDF1, EEF2K, EGFR, EIF4EBP3, ELAVL1, ELK4, ELOA, ENAH, ENOSF1, ENPEP, ENPP3, ENPP5, ENTPD8, ENTREP1, EOGT, EPB41L3, EPHA1, EPHX2, EPN3, ERAP1, ETFA, ETFB, ETNK1, EVA1A, EXOC3L4, EYA2, EYA4, FAAH2, FABP5, FADD, FAHD1, FAIM, FAIM2, FAM107A, FAM162A, FAM163A, FAM169A, FAM193B, FAM20A, FAM217B, FAM219A, FAM50A, FAS, FAT2, FBLN7, FBXL17, FBXO2, FBXO22, FBXO42, FBXO7, FBXW5, FGF11, FIRRM, FKBP1A, FKBP5, FLCN, FLNB, FLOT1, FLVCR1, FLYWCH1, FMC1, FOXN1, FOXN3, FOXO3, FRAS1, FRMD1, FRMD4A, FTH1, FYB2, FZD3, FZD8, GAA, GABARAP, GABARAPL1, GABARAPL2, GABRA1, GADD45G, GAK, GALE, GALNT11, GALNT2, GAMT, GAPDH, GAS6, GATAD1, GCC2, GCHFR, GCLM, GCSH, GFOD1, GGA1, GGA2, GHRH, GLI2, GLRX, GMDS, GMPR, GNG11, GNPDA1, GOLGA4, GOLM1, GP1BB, GPATCH2L, GPBP1, GPC4, GPCPD1, GPHN, GPLD1, GPNMB, GPR35, GPT2, GRINA, GSE1, GSK3B, GSTK1, GSTO1, GTF2A2, GTF2H5, GTF2I, GTF2IRD1, GTF2IRD2, GTF2IRD2B, GXYLT1, H1-2, H2AC6, H2BC12, H2BC5, H4C8, HACD3, HACL1, HAGH, HAO2, HDAC4, HDGFL3, HEBP2, HECTD4, HELZ, HERC1, HERC2, HGS, HHAT, HIC1, HIGD2A, HIPK3, HLA-B, HLA-C, HLA-DMA, HLA-DMB, HLA-DOA, HLA-DPA1, HLA-DPB1, HLA-DQA1, HLA-DQA2, HLA-DQB1, HLA-DQB2, HLA-DRA, HLA-DRB1, HLA-DRB5, HLA-F, HMCES, HMCN2, HMG20B, HMGCL, HMGN1, HOMER3, HOMEZ, HOOK2, HPGD, HPS3, HRAS, HS3ST6, HSBP1L1, HSD17B14, HSF4, HSPA4, HSPA4L, HSPA5, HSPB1, HSPB8, HSPBAP1, HSPE1, HTT, HUWE1, ICMT, IDH3A, IDI1, IER2, IFI27L2, IFI30, IFI35, IFNGR1, IFT25, IFT43, IGDCC3, IGDCC4, IGF1R, IGFALS, IGFBP2, IGSF3, IL15, IL20RA, IMP3, IMPA1, INPP1, INPP4A, IQGAP2, IQSEC3, IRF6, IRF8, IRS4, IRX6, ISCU, ITGAV, ITM2B, JAG2, JCAD, JPT2, JUP, KANK1, KATNAL2, KBTBD11, KBTBD6, KCNA2, KCNC3, KCNC4, KCNE5, KCNIP3, KCNJ5, KCNN3, KCTD1, KCTD13, KDM4B, KGD4, KHDRBS2, KIAA0232, KIAA0930, KIAA1217, KIAA1549, KIF12, KIF13A, KIF16B, KIF1B, KPNB1, KREMEN1, KREMEN2, KRT5, KRT8, L3MBTL4, LACC1, LACTB2, LAGE3, LAMP1, LAMP2, LAMTOR1, LARP1, LARP4, LCN12, LDOC1, LENG8, LENG9, LEPR, LETMD1, LGR4, LHCGR, LHPP, LIMS1, LMAN1, LMO7, LNPEP, LNPK, LONP2, LONRF1, LPGAT1, LRIF1, LRIG3, LRRC1, LRRC10B, LRRC28, LRRN3, LTB4R, LTBP3, LY75, LYPLA2, LYPLAL1, LYRM2, M6PR, MACF1, MACO1, MACROH2A1, MAF, MAGI1, MALSU1, MAP1LC3B2, MAP2K2, MAP3K11, MAP3K13, MAP3K14, MAP3K2, MAP4, MAP7, MAP7D2, MAPK4, MAPK6, MAPK8IP3, MAPRE3, MARCHF6, MAST1, MAST4, MBD5, MBNL2, MCCC1, MCF2L, MCOLN3, MCRIP2, MDH1, MDK, ME1, MEAF6, MED11, MED21, MED23, MED27, MED31, MEIS2, METTL26, MFSD12, MGMT, MGST2, MICOS10, MICU2, MIF, MINK1, MKNK2, MMP24OS, MNAT1, MOV10, MPC2, MPV17, MPZL2, MR1, MROH1, MRPL14, MRPL27, MRPL32, MRPL33, MRPL40, MRPL41, MRPL52, MRPL57, MRPS21, MRPS25, MRPS33, MRPS34, MRPS5, MSRB2, MST1, MST1R, MT-CO2, MT-CO3, MTCL1, MTG1, MTLN, MTSS2, MTURN, MTUS1, MUC20, MUC3A, MXD4, MYO1C, MYO1E, N4BP1, N4BP2L1, N4BP2L2, NAA20, NAA38, NAGK, NBPF11, NCEH1, NCKAP1, NCOA2, NDE1, NDUFA1, NDUFA2, NDUFA3, NDUFA6, NDUFA7, NDUFA8, NDUFAB1, NDUFB1, NDUFB2, NDUFB3, NDUFB4, NDUFB5, NDUFB6, NDUFB8, NDUFC1, NDUFC2, NDUFS5, NDUFV2, NDUFV3, NEDD4L, NEDD8, NEO1, NEU3, NEURL2, NEURL3, NF1, NFAT5, NFE2L3, NFKB1, NHS, NINJ1, NIPA1, NISCH, NIT1, NIT2, NMRK1, NMT1, NOXA1, NPC2, NPEPPS, NPFFR2, NPIPB2, NPLOC4, NPM2, NPNT, NPTX1, NRBF2, NRIP1, NRP2, NSFL1C, NSMAF, NT5C2, NT5DC1, NUB1, NUBP2, NUDT16, NUP188, NUP210, NUP214, NUP42, NUPR1, NXN, OLFM1, OPTN, ORC4, OSBPL3, OST4, OSTF1, OXCT1, OXCT2, P4HA2, PABPN1, PACS2, PAFAH1B1, PAK1, PALMD, PALS1, PANK1, PAPLN, PARD6G, PARP10, PASK, PATJ, PAX1, PAX9, PBX1, PCBD1, PCCA, PCMTD1, PCSK6, PCYT1A, PDAP1, PDCD1LG2, PDE1C, PDHA1, PDLIM1, PDLIM4, PDLIM7, PDPK1, PDXK, PDZRN3, PELI1, PEMT, PERP, PEX39, PFN2, PGAM1, PGAM2, PGAP1, PGD, PGK1, PGP, PHC3, PHF10, PHKA1, PHKB, PHLDA3, PI4K2B, PIAS1, PIAS2, PIGM, PIK3IP1, PIK3R2, PIK3R3, PIKFYVE, PIR, PITHD1, PITRM1, PKDCC, PKP1, PKP4, PLA2G12A, PLA2G4F, PLAAT1, PLAAT4, PLCD1, PLCXD2, PLD2, PLEC, PLEK2, PLEKHB2, PLEKHF2, PLEKHH3, PLEKHJ1, PLGRKT, PLIN2, PLOD2, PLPP2, PLTP, PLXDC1, PLXNA1, PLXNA3, PMVK, PNCK, PNISR, PNKD, PNMA8A, PNMA8B, PODN, POLR2A, POLR2J3, POLR2L, POMP, PPARGC1A, PPCDC, PPCS, PPFIA1, PPFIA3, PPIL2, PPM1A, PPM1H, PPP1R2, PPP1R3E, PPP1R7, PPP2R1A, PRDX5, PRKX, PRRG4, PRSS16, PRSS36, PRSS8, PRXL2A, PSAP, PSAT1, PSIP1, PSMA1, PSMA2, PSMA3, PSMA4, PSMA5, PSMA6, PSMA7, PSMB1, PSMB10, PSMB11, PSMB2, PSMB3, PSMB4, PSMB5, PSMB6, PSMB7, PSMB9, PSMC1, PSMC2, PSMC3, PSMC4, PSMC5, PSMC6, PSMD1, PSMD11, PSMD12, PSMD14, PSMD2, PSMD3, PSMD4, PSMD6, PSMD7, PSMD8, PSME2, PTGES3, PTPN1, PTPN2, PTPRD, PTPRF, PTPRJ, PTPRT, PTRH1, PXK, PXN, PYCARD, QPRT, RAB10, RAB24, RAB39A, RAB3IL1, RAB40C, RAB42, RAC1, RAD23A, RAD50, RALGAPA2, RANGAP1, RASA3, RASD1, RASEF, RASSF5, RASSF6, RAVER2, RBFA, RBM5, RBMS3, RBPMS, RC3H1, RCBTB1, RCL1, RCOR3, RERE, REST, RETREG1, REX1BD, REXO2, RFX5, RHBDD2, RHBDL1, RHOC, RHOQ, RIC3, RIGI, RILP, RIMOC1, RIPOR2, RIPOR3, RMDN1, RNASEK, RNF115, RNF144A, RNF149, RNF157, RNF181, RNF187, RNF207, RNF213, RNF217, RNF43, RNF6, RNPC3, ROBO2, ROGDI, ROMO1, ROR1, ROR2, RPL26L1, RPS24, RPS6KA3, RPS6KA5, RRAGD, RREB1, RSRP1, RTBDN, RTCB, RTN4, RUBCNL, S100A14, SAA1, SAA2, SACK1B, SAP18, SAT1, SCAND3, SCARB2, SCML1, SCP2, SCX, SDCCAG8, SDHA, SDHD, SEM1, SEPTIN5, SERINC2, SERPINB5, SESN1, SESN3, SETD5, SETX, SFXN2, SGPL1, SH3BP1, SH3BP5, SH3PXD2A, SH3YL1, SHTN1, SIRAL2, SIX1, SKIC8, SLC17A8, SLC18B1, SLC1A4, SLC22A23, SLC22A5, SLC25A12, SLC25A36, SLC25A4, SLC25A5, SLC27A6, SLC33A2, SLC35F3, SLC36A1, SLC38A1, SLC38A6, SLC39A2, SLC39A8, SLC44A3, SLC46A1, SLC46A2, SLC49A4, SLC66A1, SLC66A2, SLC6A1, SLC6A3, SLC6A8, SLC9A9, SLCO2A1, SLCO5A1, SLIT3, SMAD2, SMAD5, SMARCA4, SMDT1, SMG6, SMIM14, SMS, SMYD3, SNN, SNRNP70, SNX1, SNX22, SNX29, SNX30, SOD1, SORBS2, SOS1, SOX6, SPAG7, SPART, SPATS2, SPATS2L, SPCS2, SPG21, SPINT2, SPOCK2, SPPL2A, SPPL3, SPRYD7, SPTAN1, SPX, SQSTM1, SRA1, SREBF1, SRGAP2B, SRGAP3, SRP9, SRRM2, SSBP1, SSBP2, SSPN, SSX2IP, ST8SIA2, STAP2, STARD10, STARD9, STAT6, STEAP2, STIM2, STOX2, STUB1, STX16, SUB1, SUDS3, SUGT1, SUSD6, SVIP, SYBU, SYCP2, SYK, SYNE1, SYNE4, SYNGR2, SYNM, SYTL1, TACC2, TAF10, TAP2, TAPBP, TARBP1, TASOR2, TATDN1, TAX1BP1, TBATA, TBC1D14, TBC1D16, TBC1D22A, TBC1D2B, TBC1D5, TBCA, TBCD, TBX3, TCF25, TCTA, TDRD7, TEAD1, TECR, TENM3, TENT4A, TFF3, THOC7, TIA1, TIMM13, TIMMDC1, TJP2, TK2, TLE3, TLE4, TLN2, TMA7, TMBIM6, TMC4, TMC8, TMCO6, TMEM11, TMEM130, TMEM131, TMEM131L, TMEM150C, TMEM175, TMEM192, TMEM255A, TMEM259, TMEM26, TMEM265, TMEM63B, TMEM9B, TNFRSF14, TNFRSF17, TOLLIP, TOMM34, TP53AIP1, TP53I3, TP63, TPBG, TPD52, TPST2, TRA2A, TRAF3, TRAK1, TRAPPC12, TRAPPC3, TRIM29, TRIP11, TRIP6, TRMT112, TSC2, TSC22D1, TSGA10, TSR1, TTC1, TTC14, TTC3, TUBA4A, TUBB4B, TXLNB, TXN, TXNL1, TXNL4A, TXNRD3, TYMP, TZMP1, UBA3, UBA6, UBA7, UBAC1, UBB, UBD, UBE2L3, UBE2M, UBE2Q2, UBE2R2, UBE4B, UBFD1, UBL5, UBQLN1, UBR4, UBXN4, UCHL3, UFD1, UNKL, UQCC2, UQCR10, UQCR11, UQCRB, UQCRC2, UQCRFS1, UQCRH, UQCRQ, UROS, USP14, USP20, USP40, USP46, USP54, USP9X, UST, UVRAG, VAMP2, VAMP8, VAPB, VASH2, VCF1, VCP, VDAC2, VGLL4, VIPR2, VPS13A, VPS13C, VPS35, VPS53, VWA8, VWCE, WARS1, WASHC4, WBP1, WBP1L, WBP2, WDFY2, WDR1, WDR25, WDR37, WDR41, WDR59, WDR77, WDSUB1, WHRN, WNK2, WWC3, WWOX, XKR4, XPO1, XPOT, XRRA1, YKT6, YPEL5, ZBED2, ZBTB25, ZDHHC21, ZFAND2B, ZFHX4, ZHX1, ZMAT3, ZNF10, ZNF226, ZNF334, ZNF429, ZNF462, ZNF493, ZNF577, ZNF655, ZNF664, ZNF704, ZNF737, ZNF750, ZNF875, ZNF91, ZNRF1, ZSWIM6, ZZEF1

Column: 41467_2025_62523_MOESM11_ESM.xlsx-Fig_6a-c-Unnamed_3
Genes (764): ABHD5, ACP5, ACTG1, ADAMTS3, ADGRG2, ADGRG6, AHCY, AK4, AKR1A1, AKR7A2, ALCAM, ALDH2, ALDH4A1, ALDH7A1, ALDOA, ALKBH7, AMD1, AMOTL1, ANKRD33B, ANKRD6, ANO4, ANXA1, ANXA2, ANXA3, ANXA4, APBB2, APEX1, APLP2, APP, APRT, AQP3, ARAP2, ARF6, ARHGAP21, ARHGAP24, ARHGEF28, ARHGEF5, ARID4B, ARID5B, ARL4A, ARL4D, ARL5B, ARL6IP1, ARMC10, ASTN2, ASXL1, ATP1B1, B3GNT5, B4GALNT3, BACH2, BAIAP2, BASP1, BAZ1A, BCAM, BCHE, BCL11A, BCL3, BEND5, BEX2, BEX3, BEX4, BLCAP, BMAL2, BMP7, BNC2, BNIP3, BOC, BST2, BTF3, BZW1, C19orf33, C21orf91, CACHD1, CACNB4, CALN1, CAPN2, CAPZB, CASP1, CASP3, CCDC3, CCDC47, CCL2, CCL25, CCN1, CCN2, CCND1, CCT2, CCT4, CCT6A, CD274, CD40, CD47, CD8B2, CDC42EP3, CDC50B, CDH1, CDH13, CDH3, CEBPD, CFB, CFL2, CGNL1, CH25H, CHD3, CHMP1B, CIRBP, CITED2, CKS2, CLDN1, CLIC3, CLIP1, CLTA, CNN2, CNTFR, CNTNAP2, COL17A1, COL27A1, COL7A1, CRABP2, CREG1, CRIPTO, CRYZ, CSNK1A1, CSRP2, CSTA, CSTB, CTNNAL1, CTNNB1, CTSV, CUX1, CXCL1, CXCL2, CXCL3, CXCL8, CXXC5, CYP1B1, DACT2, DDR1, DDX21, DDX3Y, DDX5, DEGS1, DEK, DENND4A, DIPK2A, DLK2, DMKN, DMRT2, DNAJA1, DNAJB1, DNAJB6, DOCK8, DRC11, DSC2, DSC3, DSE, DSG2, DSG3, DSP, DST, DUSP14, DUSP2, DUSP6, ECHDC2, EDN3, EDNRA, EEF1A1, EEF1B2, EEF1G, EEF2, EFNB2, EGFLAM, EGFR, EGR1, EGR2, EGR3, EIF2AK2, EIF3E, EIF3F, EIF3I, EIF3L, EIF3M, EIF4A1, EIF4A3, EIF5, ELL, ELL2, ELOC, ENO1, ENOX1, ENPP1, ENTREP1, EPHA1, ERRFI1, ETF1, ETS2, ETV1, EVA1A, EYA1, EYA2, EYA4, EZR, F3, FAAH2, FAAP20, FAM161A, FAM162A, FAM177A1, FAS, FAT1, FBL, FBXO2, FERMT1, FGFR2, FHIT, FHL2, FJX1, FLOT2, FLRT3, FMNL2, FN1, FOSB, FOSL1, FOXC1, FOXG1, FOXN1, FOXP1, FRMD4B, FTH1, FUS, FZD6, G3BP1, GABRG3, GADD45A, GALNT15, GAS6, GBP1, GBP2, GBP3, GCA, GCLM, GCSH, GEM, GJB2, GJB6, GLRX, GMDS, GNL1, GNPDA1, GOLM1, GPC1, GPC4, GPHN, GPR87, GRAMD2B, GREP1, GSTO2, H2AX, H2AZ1, H3-3B, HBEGF, HCAR2, HCAR3, HDAC1, HIC1, HIF1A, HINT1, HIVEP1, HIVEP2, HIVEP3, HMGA1, HMGN1, HNRNPA1, HNRNPA2B1, HNRNPA3, HNRNPC, HNRNPM, HOMER1, HOMER3, HOPX, HRH1, HSBP1L1, HSP90AA1, HSP90AB1, HSPA1A, HSPA1B, HSPA4L, HSPB1, HSPB8, HSPD1, HSPE1, HSPH1, ICAM1, IER3, IER5, IFFO2, IFI16, IFI27, IFI6, IFIH1, IFIT1, IFIT3, IFNGR1, IGFBP2, IGFBP6, IL11, IL1R2, IL31RA, ILF2, IMPDH2, ING2, INPP1, IP6K2, IPO5, IPO7, IRF1, IRF6, IRF9, IRS4, ISL1, ISYNA1, ITGA2, ITGA6, ITGAV, ITGB4, ITM2B, ITM2C, ITPKC, JCAD, JMJD1C, JPT2, JUNB, JUP, KCTD1, KDM6B, KDSR, KHDRBS2, KHDRBS3, KIAA1217, KLF10, KLF5, KLK8, KREMEN1, KREMEN2, KRT14, KRT15, KRT17, KRT19, KRT5, KRT6A, KRT8, KRTCAP3, KTN1, LAMA3, LAMB3, LAMC2, LARGE2, LAYN, LDHA, LGALS3, LGALS8, LIFR, LIMA1, LIPG, LMBR1, LMO3, LONRF1, LPAR6, LPCAT3, LPIN1, LRATD1, LRIG3, LRRC2, LSR, LTB4R2, LUZP1, LY6E, LY6K, MAFF, MALT1, MAOA, MAP1LC3B, MAP3K8, MAST4, MCL1, MDK, ME1, MEIS2, MET, METTL9, MFHAS1, MIDN, MIF, MLF2, MPZL2, MSANTD3, MTSS1, MX1, MYC, MYL12B, MYL6B, MZT2A, NACA, NAMPT, NASP, NAV2, NAV3, NBL1, NCOR2, NDFIP2, NEBL, NEDD4L, NEDD9, NFAT5, NFE2L2, NFE2L3, NFKB1, NFKB2, NFKBIA, NFKBID, NHSL3, NIFK, NLGN4Y, NME1, NME2, NNAT, NOLC1, NOP16, NOP58, NOXA1, NPFFR2, NPM1, NPNT, NPR3, NRG1, NRIP1, NRP2, NSA2, NTF4, NUAK2, NUCLEOLIN, NUDT14, NXN, OAS1, OGFRL1, OLFM2, OSER1, OSMR, OTUD4, P3H2, PABPC1, PAF1, PALLD, PANX1, PAPPA, PATJ, PAWR, PAX1, PAX9, PCDH19, PCF11, PCLO, PDCD4, PDGFC, PDLIM1, PDLIM4, PDPN, PDXK, PEG10, PERP, PFDN5, PFKFB3, PFN1, PHLDA1, PHLDA3, PHPT1, PIK3R1, PIK3R2, PIM1, PIM3, PKDCC, PKIA, PKP1, PKP3, PKP4, PLD2, PLEK2, PLEKHA1, PLK2, PLP2, PLSCR1, PLTP, PM20D2, PMVK, PNN, PNPLA8, PNRC1, PNRC2, POLR1D, PON2, PPIA, PPP1R13L, PPP2R1A, PPP4R2, PPRC1, PRDX1, PRDX2, PRDX5, PRKCI, PRNP, PRSS23, PSAT1, PTGDR, PTOV1, PTPN13, PTPRF, PTPRT, PTTG1, PTX3, QPRT, QTRT1, RAB25, RAB4A, RAB5A, RACK1, RAI14, RAN, RAPGEF5, RASSF6, RB1CC1, RBBP6, RBBP8, RBM4, RBM47, RBMS3, RBMX, RDH10, REL, RELB, RETREG1, RGS12, RHEB, RIMKLB, RIPK4, RMDN2, RND3, RNF144B, RNF19B, ROBO2, RPL10, RPL10A, RPL11, RPL12, RPL13, RPL13A, RPL14, RPL15, RPL17, RPL18, RPL18A, RPL19, RPL21, RPL22, RPL23, RPL23A, RPL24, RPL26, RPL27, RPL28, RPL29, RPL3, RPL30, RPL31, RPL32, RPL34, RPL35A, RPL36, RPL36A, RPL37, RPL37A, RPL38, RPL39, RPL4, RPL41, RPL5, RPL6, RPL7, RPL7A, RPL8, RPL9, RPLP0, RPLP1, RPS10, RPS11, RPS12, RPS13, RPS14, RPS15, RPS15A, RPS16, RPS17, RPS18, RPS19, RPS2, RPS20, RPS21, RPS23, RPS24, RPS25, RPS27, RPS27A, RPS28, RPS3, RPS3A, RPS4X, RPS4Y1, RPS5, RPS6, RPS7, RPS8, RPS9, RPSA, RSL1D1, RUNX1, S100A11, S100A14, S100A2, SACK1B, SACK1G, SAT1, SCX, SEMA3E, SEMA3F, SERBP1, SERPINB1, SERPINB5, SERPINE1, SERTAD1, SF3B6, SFN, SFPQ, SGK1, SH3BP5, SH3RF1, SHB, SHISA5, SINHCAF, SIX1, SIX2, SKP1, SLC14A1, SLC20A2, SLC22A23, SLC27A6, SLC2A9, SLC38A1, SLC38A2, SLC39A8, SLC3A2, SLC4A4, SLC9A9, SLCO5A1, SMAD3, SMARCA1, SMCO4, SMDT1, SMS, SMYD2, SNCA, SNRPB, SNTB2, SNTG1, SOCS3, SOD1, SOD2, SORCS2, SPHK1, SPINT2, SQSTM1, SRF, SRGAP3, ST13, ST3GAL1, STAU1, STING1, STOX1, STOX2, SUB1, SULF2, SVIL, SYNJ2, SYNPO2, SYTL1, TAP1, TECR, TENM2, TENM3, TFPI2, TGIF1, TGM2, THBS1, THY1, TIFA, TJP2, TLE2, TLE5, TMEM14C, TMEM165, TMEM205, TMTC1, TNC, TNFRSF10B, TNFRSF12A, TOP1, TP53BP2, TP63, TPBG, TPM4, TPT1, TRAF3IP2, TRIB1, TRIM29, TRIP10, TRIP6, TRMT112, TSC22D1, TSPAN13, TSPAN6, TSTD1, TUBA1C, TUBB2A, TUBB4B, TUSC1, TXN, UBA52, UBAC1, UBAP1, UBC, UBE2D3, UBE2E2, UBE2S, VAMP8, VDAC2, VSNL1, VWA2, WDR43, WDR6, WDR83OS, WFDC2, WIF1, WTAP, XPR1, YWHAE, YWHAG, ZBED2, ZC3H12A, ZFP36, ZFP36L2, ZNF460, ZNF655, ZNF670, ZNF711, ZSWIM6, ZYX

Column: 41467_2025_62523_MOESM11_ESM.xlsx-Fig_6a-c-Unnamed_6
Genes (762): AAK1, ABCA1, ABCC1, ABHD17C, ABHD5, ABHD6, ABRACL, ACHE, ADAM23, ADAR, ADGRG2, ADGRG6, ADK, AFAP1L2, AFDN, AFF4, AHR, ALDH2, ALDH3A2, ALPK2, ANGPT2, ANK3, ANKH, ANKLE2, ANKRD10, ANKRD22, ANKRD29, ANKRD33B, ANKRD6, ANO9, ANXA3, APOL6, APP, ARAP2, ARF3, ARGLU1, ARHGAP26, ARHGEF12, ARID4B, ARID5B, ARIH1, ARL4C, ARL5B, ASCL1, ASH1L, ATF5, ATL2, ATOX1, ATP1A1, ATP1B1, ATP2C1, ATP6V0C, ATP6V1B2, B2M, B3GNT5, B4GALT1, BACH1, BAG3, BAZ1A, BCAM, BCL11A, BCL2, BCL2L11, BCL3, BEND5, BEX2, BHLHE40, BIRC3, BLNK, BMAL2, BMP2K, BST2, C21orf91, C2CD4A, C2CD4B, CACHD1, CACNA2D1, CACNB4, CADPS2, CALML3, CAMK1D, CCDC3, CCL19, CCL21, CCN2, CCND1, CCND2, CCNG1, CCNL1, CD200, CD40, CD46, CD59, CD74, CD82, CD8B2, CD9, CDC14A, CDC42EP3, CDC42EP4, CDC50B, CDH1, CDH3, CDH7, CDK14, CEBPB, CFL2, CGNL1, CH25H, CHD2, CHD6, CHI3L1, CHI3L2, CISD1, CITED4, CLDN1, CLDN3, CLDN4, CLDN7, CLEC7A, CLIP3, CLTA, CLU, CMTM6, CMTM8, CNKSR3, CNN2, CNTN4, CNTNAP2, COL17A1, COL19A1, COL27A1, COL4A4, CPAMD8, CPEB2, CREG1, CRYZ, CSNK1A1, CSRP2, CSTB, CTNNB1, CTNND1, CUX1, CXADR, CXCL1, CXCL10, CXCL11, CXCL14, CXCL16, CXCL6, CXCL9, CYB5R1, CYLD, CYP1B1, CYP27A1, CYTH1, DCBLD2, DCC, DDIT4, DDR1, DDX17, DDX21, DDX3X, DDX3Y, DDX5, DENND2B, DENND4A, DIPK2A, DLG1, DLG2, DLG5, DMKN, DNAH11, DNAJA1, DNAJB6, DOC2B, DRAM1, DSC2, DSC3, DSG2, DSG3, DSP, DST, DTX2, DTX3L, DUSP1, DUSP10, DUSP5, ECE1, ECHDC2, EEF2, EFNB2, EGFLAM, EGFR, EHF, EIF2AK1, EIF2AK2, EIF3A, EIF4A1, EIF4G2, EIF5, ELF3, EML4, ENAH, ENPP1, ENPP5, ENTREP1, EPB41L5, EPCAM, EPHX3, EPSTI1, ERO1B, ERRFI1, ETHE1, ETS2, ETV6, ETV7, EWSR1, EYA1, EYA4, EZR, F11R, FAAH2, FAM124A, FAM3B, FAS, FBXO2, FBXO32, FBXW5, FERMT1, FGD6, FGFR2, FHL2, FJX1, FLNB, FLRT3, FMNL2, FMO1, FN1, FNBP1, FOSL1, FOXC1, FOXG1, FOXP1, FOXP4, FRMD4B, FUS, FXYD2, FXYD3, FXYD6, FYB2, FZD6, GABRA5, GABRB3, GABRP, GADD45A, GAS1, GATM, GBP1, GBP4, GGA2, GLI3, GLS, GLUL, GMDS, GNPTAB, GOLM1, GPBP1, GPC1, GPRIN1, GPX4, GRAMD2B, GRB7, GRHL2, GSAP, GSTO1, GTF2F2, GTF2I, GTF3C1, GXYLT2, H1-10, HACD2, HAPLN3, HCAR2, HCAR3, HDGFL3, HELLS, HERC5, HERC6, HES1, HEY1, HIF1A, HIVEP1, HIVEP3, HLA-A, HLA-B, HLA-C, HLA-DPA1, HLA-DPB1, HLA-DQA1, HLA-DQA2, HLA-DQB1, HLA-DRA, HLA-DRB1, HLA-DRB5, HLA-E, HLA-F, HMGN1, HNRNPA2B1, HNRNPAB, HNRNPC, HNRNPH1, HNRNPL, HNRNPU, HOOK2, HSP90AB1, HSPA1B, HSPA5, HSPB1, HSPB8, HSPD1, HSPH1, ICA1, ICAM1, IFI16, IFI27, IFI30, IFI44, IFI44L, IFI6, IFIH1, IFIT1, IFIT2, IFIT3, IFITM1, IFNGR1, IFNGR2, IGF1R, IGFBP2, IGSF9, IL15, IL27RA, IL32, IL3RA, IL6ST, ILF2, ING1, INPP1, INSIG1, INSM1, IRF1, IRF6, IRF7, IRF8, IRF9, IRX3, ISG20, ISL1, ISOC1, ITGA2, ITGAV, ITGB8, ITPKC, ITSN2, JUP, KBTBD2, KCNN3, KDSR, KHDRBS1, KIAA1217, KIF13A, KIF2A, KITLG, KLF10, KLF3, KLF4, KLF5, KLF6, KLHDC7B, KMT2A, KPNB1, KREMEN2, KRT13, KRT14, KRT15, KRT17, KRT18, KRT19, KRT31, KRT38, KRT5, KRT6A, KRT8, KTN1, LAMA3, LAMB3, LAMC2, LAMP3, LAP3, LAYN, LCMT1, LIFR, LIMA1, LIMCH1, LITAF, LMAN1, LMO3, LRIG1, LRIG3, LRRC1, LSR, LTB, LY6E, LYPD1, MAF, MALT1, MAML2, MAP3K14, MAP3K5, MAP7, MAPK13, MAPKAPK2, MARCHF5, MARCKSL1, MAST4, MBNL2, MCC, MCL1, MCTP2, MDK, MEIS2, MET, MICALL2, MIMS2, MORC3, MPZL2, MROH2A, MSI2, MST1R, MT1X, MTMR1, MTSS1, MUC15, MUC16, MX1, MX2, MYC, MYO10, MYO5A, N4BP1, NAMPT, NASP, NAV2, NCK1, NCOA7, NDFIP2, NECTIN1, NEDD9, NFAT5, NFE2L3, NFKB2, NFKBIA, NFKBIZ, NHERF1, NHSL3, NIPAL2, NKAIN4, NOCT, NOLC1, NOTCH1, NPEPPS, NPFFR2, NPM1, NPR3, NR1D2, NRARP, NRCAM, NRIP1, NRXN3, NT5DC1, NUCLEOLIN, NUFIP2, NXN, OAS1, OAS3, OASL, OSMR, OTULIN, PABPC1, PAPOLA, PARD6B, PARM1, PARP1, PARP14, PARP9, PATJ, PAX1, PAX9, PCBD1, PCLO, PCMTD1, PCP4L1, PDCD4, PDLIM4, PDPN, PELI1, PERP, PFKFB3, PHLDA1, PHLDA3, PIM2, PIM3, PISD, PKDCC, PKM, PKP1, PKP2, PLEKHF1, PLIN5, PLSCR1, PMAIP1, PML, PNN, PNPT1, PNRC1, PPA1, PPIA, PPIF, PPP2R2C, PPP4R2, PPRC1, PRDM2, PRKCI, PRKDC, PRMT1, PRNP, PROSER2, PRPS2, PRRC2C, PRRG4, PRRX1, PRSS22, PRSS8, PSMB8, PSMB9, PSME2, PTBP3, PTGES, PTPN12, PTPN13, PTPRF, PTPRK, RAB14, RAB25, RAB38, RAI14, RANBP17, RANBP9, RANGAP1, RAP2B, RAPGEF5, RASEF, RBBP6, RBM19, RBM39, RBM47, RELB, RGS17, RHOV, RHPN2, RIGI, RIPK4, RNF114, RNF144B, RNF19A, RNF19B, RNF213, RNF43, RNF44, ROBO1, ROBO2, RPL28, RPLP1, RSRP1, RUBCNL, RYR3, S100A11, S100A14, S100A2, SAA1, SAA2, SAT1, SBNO2, SC5D, SCARA3, SCD5, SDK1, SEMA3E, SEMA4B, SEMA6A, SENP6, SEPTIN10, SERBP1, SERPINB1, SET, SEZ6L, SF1, SFN, SFPQ, SGK1, SGPL1, SGPP2, SH3BP5, SH3YL1, SHB, SHTN1, SINHCAF, SIX1, SLC12A7, SLC19A2, SLC25A25, SLC27A6, SLC31A2, SLC34A2, SLC38A2, SLC9A7, SLC9A9, SLITRK4, SLPI, SMAD1, SMARCA4, SMC5, SMCO4, SMG1, SMIM1, SMPDL3A, SNCAIP, SNTB2, SOCS1, SOCS3, SOD2, SOWAHC, SOX4, SOX9, SP100, SPIB, SPIDR, SPINT1, SPINT2, SPIRE1, SQSTM1, SRSF2, SRSF5, SSTR2, ST14, ST3GAL1, STAP2, STARD10, STARD5, STARD7, STAT1, STAT2, STAT3, STAU1, STING1, STK38L, STOM, STXBP6, SULT1E1, SUSD6, SV2B, SYK, SYNE2, SYNGR2, SYNPO2, TACSTD2, TAF15, TAP1, TAP2, TAPBP, TDRP, TENM3, TET2, TFRC, TGIF2, TIFA, TJP2, TLE3, TM7SF3, TMEM150C, TMEM200A, TMEM205, TMEM238, TMTC1, TNC, TNFAIP3, TNFAIP8, TNFRSF10B, TNFRSF10D, TNFRSF11A, TNFRSF12A, TNFRSF19, TNFRSF21, TNFRSF6B, TNFSF10, TNKS2, TOM1L1, TOP1, TP53BP2, TP63, TP73, TPD52, TRAF1, TRAF2, TRAF4, TRIB1, TRIM16, TRIM22, TRIM29, TSC22D1, TSTD1, TUBB2B, TULP4, TUSC1, TYMP, TYW3, UBALD2, UBD, UBE2D3, UBE2L6, UBE2Z, UBE3A, UGCG, USP22, USP31, VAMP8, VCAM1, VCP, VEZF1, VMP1, VPS13C, VSTM2L, WARS1, WFDC2, WNK2, WNT4, WNT7B, WRNIP1, WTAP, XAF1, YBX3, YTHDF2, YWHAE, YWHAZ, ZC3H12A, ZFP36L2, ZNF207, ZNF267, ZNF518B, ZNF655, ZNF750, ZNRF2

Column: 41467_2025_62523_MOESM11_ESM.xlsx-Fig_6a-c-Unnamed_9
Genes (773): A2ML1, AAMP, ABCA13, ABHD11, ABHD17C, ABRACL, ACADVL, ACBD3, ACHE, ACTG1, ADAM23, ADAM28, ADGRF1, ADIPOR1, ADIRF, ADRM1, AGR2, AIRE, AKR1B10, ALAS1, ALDH1A3, ALDH3B2, ALDOA, ALOX5, AMN, ANKRD13A, ANKRD22, ANKRD65, ANO9, ANXA3, ANXA7, ANXA8L1, ANXA9, AP1M2, APOBEC3A, APOBEC3B, APOBEC3C, AQP3, ARF3, ARL14, ARPC2, ARPC3, ARPC5L, ASPG, ATF5, ATOX1, ATP1B1, ATP5F1E, ATP5ME, ATP5MG, ATP5MK, ATP6V0B, ATP6V0C, ATP6V0D1, ATP6V1G1, AURKAIP1, AVPI1, B2M, B3GNT3, BACC1, BAD, BARX2, BBLN, BCAS1, BCL2A1, BCL2L1, BICDL2, BIRC3, BLVRA, BMAL2, BMP2K, BNIPL, BSPRY, BTN2A2, C19orf33, C1orf116, C6orf132, CACNG1, CADPS, CALB1, CALML3, CALML5, CAMK2B, CAMK2N1, CAPG, CAPN1, CASP14, CAST, CBLC, CCDC150, CCDC28B, CCK, CCL17, CCL20, CCL27, CCL5, CCND2, CCR7, CD24, CD70, CD74, CD82, CD86, CD8B2, CD9, CDC42EP4, CDC42SE1, CDH1, CDKN2A, CDKN2B, CEACAM5, CEACAM6, CENPM, CEP135, CEP15, CFB, CFL1, CFLAR, CFP, CGN, CHI3L2, CHMP4A, CHMP4B, CHMP5, CHP1, CIB1, CITED4, CKB, CLDN1, CLDN3, CLDN4, CLDN7, CLEC16A, CLEC7A, CLIC2, CLIC3, CLIC5, CLINT1, CLPTM1, CLTA, CLTB, CLU, CNDP2, CNFN, CNN3, COA1, COL9A2, COMT, COMTD1, COX17, COX4I1, COX5A, COX5B, COX6B1, COX6C, COX7A2, COXFA4L3, CRB3, CRIP1, CRYZ, CSF2RA, CSF2RB, CSH2, CST1, CST6, CSTA, CSTB, CTSS, CXCL1, CXCL16, CXCL17, CXCL6, CXCL8, CXXC5, CYB561D2, CYBA, CYP4B1, CYSRT1, DAPL1, DAPP1, DBI, DBNL, DDA1, DECR1, DEFB1, DEFB4A, DEFB4B, DENND2D, DEPP1, DHRS1, DHX32, DLX5, DLX6, DNAJB6, DNAJC7, DRC9, DSC2, DSP, DUSP10, DUSP5, DYNLL1, DYNLT1, EDARADD, EDF1, EDN1, EFHD2, EHF, EIF5A, EIF6, EIPR1, ELF3, ELOB, ENPP4, ENSA, EPB41L4B, EPCAM, EPHX2, EPHX3, EPOP, EPS8L1, EPS8L2, EPSTI1, ERBB2, ERBB3, ERP29, ESPN, ETV3L, EVPL, EZR, F11R, FABP6, FAM162A, FAM174C, FAM3B, FAM3D, FATE1, FBP1, FBXO2, FBXO32, FBXW5, FCER2, FDCSP, FDFT1, FDPS, FEZF2, FOXN1, FOXQ1, FRK, FUT2, FUT3, FXYD2, FXYD3, FYB1, GABARAP, GABRP, GADD45A, GAL, GALNT5, GCHFR, GCNT3, GDA, GDF15, GDPD3, GGCT, GGT6, GHRL, GIPC1, GJB3, GLTP, GNA15, GNG5, GPRC5A, GPS2, GPX2, GPX4, GRB7, GRHL1, GRHL3, GRHPR, GSTP1, GTF3C6, H1-2, H2AC6, H2BC12, HEBP2, HINT1, HINT2, HLA-A, HLA-B, HLA-C, HLA-DMA, HLA-DMB, HLA-DOB, HLA-DPA1, HLA-DPB1, HLA-DQA1, HLA-DQA2, HLA-DQB1, HLA-DRA, HLA-DRB1, HLA-DRB5, HLA-F, HLA-G, HMGA1, HMGN1, HMOX1, HOPX, HPCAL1, HRAS, HSF4, HSPA8, HSPB1, HTATIP2, HYOU1, ICA1, ICAM1, ICAM4, IDH1, IDH2, IDO1, IFI27, IFI30, IFNGR2, IGF2BP3, IL1RN, IL2RG, IL32, IL36RN, IL4I1, INAVA, INPP1, INSM1, IRF6, IRX3, ISCU, ITGB8, ITPRID2, IVL, IZUMO4, JCHAIN, JUP, KIF13B, KLF5, KLHDC7B, KLK10, KLRG2, KRT1, KRT13, KRT16, KRT17, KRT18, KRT19, KRT23, KRT33B, KRT5, KRT6A, KRT7, KRT78, KRT8, KRT80, KRT9, KYNU, LAD1, LAMTOR2, LAPTM5, LCN2, LCP1, LDAF1, LGALS3, LGALS7, LGALS7B, LGALS9, LHPP, LIPH, LITAF, LLGL2, LMO7, LMTK2, LMTK3, LRATD1, LRRC42, LSP1, LTF, LY6D, LY6G6C, LYN, LYPD2, LYPD3, MAB21L4, MACC1, MACO1, MAL, MAL2, MALL, MAP1LC3A, MAP2K1, MAP7, MAPK13, MARCKSL1, MARCO, MCUR1, MDH2, MDM2, MED24, METRNL, MFSD12, MIA, MIEN1, MISP, MKNK2, MMP7, MREG, MRPL20, MRPL52, MRPS24, MRPS33, MSC, MSMB, MT1F, MT1G, MT3, MUC1, MUC15, MUC16, MUC20, MUC4, MVP, MXD1, MYBPC1, MYBPC2, MYD88, MYH14, MYL12B, MYO18B, MYO1E, MYO5B, MYO6, NAGK, NBDY, NBEAL2, NCCRP1, NCF1, NDRG1, NDRG2, NDUFA3, NDUFA7, NDUFB3, NDUFB8, NEBL, NECAP2, NECTIN4, NEURL3, NFKB2, NFKBIE, NHERF1, NHERF2, NHSL3, NIBAN2, NINJ1, NIT2, NMU, NOL3, NOP10, NOXO1, NPB, NR2F6, NTHL1, NUB1, NXN, OCLN, ODC1, OGDH, OLA1, OR2I1, ORMDL2, OSTF1, OVOL1, PAPSS1, PARD6B, PARD6G, PARM1, PARP12, PCP4L1, PDLIM4, PDZK1IP1, PEF1, PERP, PET100, PGLYRP4, PI3, PIGR, PILRA, PIM3, PIP, PIP4K2C, PKM, PKP1, PKP3, PLA2G2F, PLAAT3, PLAAT4, PLAC8, PLEK, PLEKHG6, PLIN3, PLPP2, PLXNB2, PMAIP1, POLD4, POLR2K, POMC, POMP, POU2AF1, PPCS, PPDPF, PPIA, PPP1R13L, PPP4C, PRDX5, PRELID1, PRELID3B, PRLR, PROM2, PRR13, PRSS22, PRSS27, PRSS8, PSCA, PSMA5, PSMA6, PSMB10, PSMB7, PSMB8, PSMB9, PSMD4, PSME1, PSME2, PSORS1C2, PTBP3, PTGES2, PTK2B, PYCARD, PYDC1, PYM1, RAB10, RAB11A, RAB11FIP1, RAB13, RAB25, RAB29, RAB3IP, RAB5B, RAB5IF, RAB9A, RAC1, RALA, RAMP1, RANGAP1, RAP1GAP, RASEF, RASSF4, RBM47, RBX1, RDH13, RELB, RELT, RFTN1, RFX5, RHCG, RHOC, RHOD, RHOF, RHOV, RHPN2, RNASEK, RNF181, RNF39, ROMO1, RPS19, RPS19BP1, RPS26, RPS27L, RPTN, RRAD, RRM2B, RTCB, RTKN2, RUNX3, S100A11, S100A13, S100A14, S100A16, S100A2, S100A6, S100A8, S100A9, S100P, SAA2, SAT1, SBSN, SCEL, SCNN1A, SDC1, SDC4, SDCBP2, SDF2L1, SEC11C, SEC61B, SECTM1, SEMA7A, SERINC2, SERP1, SERPINA1, SERPINB13, SERPINB2, SERPINB3, SERPINB4, SERPINB7, SFN, SGK1, SGPP2, SH2D4A, SH3BGRL3, SH3GL1, SH3GLB2, SH3YL1, SHTN1, SLC15A3, SLC16A3, SLC25A23, SLC25A39, SLC31A2, SLC34A2, SLC35E1, SLC44A4, SLC5A6, SLC60A1, SLC9A7, SLFN5, SLPI, SMAGP, SMAP2, SMARCA4, SMCO4, SMIM14, SMIM22, SMIM5, SNCG, SNN, SNX10, SNX8, SOCS1, SOX2, SOX9, SPAG1, SPIB, SPIC, SPINK5, SPINT1, SPINT2, SPNS2, SPOCK2, SPRR1B, SQSTM1, SRA1, SRD5A3, SRGN, SSNA1, SSTR2, ST14, STAP2, STAR, STARD10, STXBP2, SWAP70, SYNGR2, SYT1, TACSTD2, TAF10, TAGLN2, TALDO1, TAX1BP1, TBCA, TC2N, TCEAL7, TEN1, TESC, TFAP2A, TGFA, TIMM17B, TIMM8B, TIMMDC1, TJP2, TLCD1, TM4SF1, TMBIM1, TMC6, TMC8, TMED3, TMEM125, TMEM141, TMEM219, TMEM238, TMEM265, TMEM40, TMEM45B, TMEM54, TMPRSS2, TMPRSS4, TMSB10, TMSB4X, TNFAIP2, TNFRSF11A, TNFRSF11B, TNFRSF6B, TNFRSF9, TNFSF9, TNIP1, TOM1L1, TPD52, TRADD, TRAF1, TRAF4, TRAF7, TRAPPC1, TREML1, TRIM16, TRIM2, TRIM29, TSG101, TSPAN1, TSPO, TSTD1, TTC39A, TTC9, TUBA1C, TUBA4A, TUBB2B, TVP23A, TXN, TXNDC17, TYMP, UBD, UBE2M, UBL5, UCHL3, UCP2, UFC1, UPB1, UPK1B, UPK3BL1, UQCR10, UQCR11, UQCRFS1, USP18, VAMP8, VDAC1, VDAC2, VGLL1, VTI1B, VWA5A, WARS1, WBP2, WDR45B, WFDC2, WNT4, XKR4, YWHAE, YWHAZ, ZDHHC13, ZFAND6, ZNF385A, ZNF750
